Gene lists read by software from the paper's tables and supplementary files (Rummagene). Names were converted to human gene symbols, whatever the organism studied; row order is not kept.

Genes (7): APOD, CCL4, COL1A1, COL4A1, S100B, SLPI, STMN1
Column: DataSheet2.csv--Name-defining_marker_gene

Genes (200): ABI3BP, ACTA2, ADAM12, ANPEP, APLP1, AREG, BASP1, BDNF, BGN, BMP1, CADM1, CALD1, CALU, CAP2, CAPG, CCN1, CCN2, CD44, CD59, CDH11, CDH2, CDH6, COL11A1, COL12A1, COL16A1, COL1A1, COL1A2, COL3A1, COL4A1, COL4A2, COL5A1, COL5A2, COL5A3, COL6A2, COL6A3, COL7A1, COL8A2, COLGALT1, COMP, COPA, CRLF1, CTHRC1, CXCL1, CXCL12, CXCL6, CXCL8, DAB2, DCN, DKK1, DPYSL3, DST, ECM1, ECM2, EDIL3, EFEMP2, ELN, EMP3, ENO2, FAP, FAS, FBLN1, FBLN2, FBLN5, FBN1, FBN2, FERMT2, FGF2, FLNA, FMOD, FN1, FOXC2, FSTL1, FSTL3, FUCA1, FZD8, GADD45A, GADD45B, GAS1, GEM, GJA1, GLIPR1, GPC1, GPX7, GREM1, HTRA1, ID2, IGFBP2, IGFBP3, IGFBP4, IL15, IL32, IL6, INHBA, ITGA2, ITGA5, ITGAV, ITGB1, ITGB3, ITGB5, JUN, LAMA1, LAMA2, LAMA3, LAMC1, LAMC2, LGALS1, LOX, LOXL1, LOXL2, LRP1, LRRC15, LUM, MAGEE1, MATN2, MATN3, MCM7, MEST, MFAP5, MGP, MMP1, MMP14, MMP2, MMP3, MSX1, MXRA5, MYL9, MYLK, NID2, NNMT, NOTCH2, NT5E, NTM, OXTR, P3H1, PCOLCE, PCOLCE2, PDGFRB, PDLIM4, PFN2, PLAUR, PLOD1, PLOD2, PLOD3, PMEPA1, PMP22, POSTN, PPIB, PRRX1, PRSS2, PTHLH, PTX3, PVR, QSOX1, RGS4, RHOB, SAT1, SCG2, SDC1, SDC4, SERPINE1, SERPINE2, SERPINH1, SFRP1, SFRP4, SGCB, SGCD, SGCG, SLC6A8, SLIT2, SLIT3, SNAI2, SNTB1, SPARC, SPOCK1, SPP1, TAGLN, TFPI2, TGFB1, TGFBI, TGFBR3, TGM2, THBS1, THBS2, THY1, TIMP1, TIMP3, TNC, TNFAIP3, TNFRSF11B, TNFRSF12A, TPM1, TPM2, TPM4, VCAM1, VCAN, VEGFA, VEGFC, VIM, WIPF1, WNT5A
Column: DataSheet3.csv--Gene_symbol

Paper: PMC13590775
